Source: Rummagene, which extracts columns of genes from supplementary tables. Genes are given as human symbols even where the study used another organism, and not in the table's order.

Genes (6): CLU, CD33, TOMM40, NECTIN2, APOC1, CR1
Column: v1.xml-Table_2-Target

Genes (7): CLU, SLC24A4, APOE, TOMM40, SORL1, NECTIN2, APOC1
Column: v1.xml-Table_4-Unnamed_0

Paper: PMC5654670
